Source: Rummagene, which extracts columns of genes from supplementary tables. Genes are given as human symbols even where the study used another organism, and not in the table's order.

Genes (6): DPEP1 SMC4 IGFBP2 WEE1 CEP135 SAMD9
Column: DataSheet_1.docx-0-Gene_Symbol
Caption: unpaired t-tests were performed using GraphPad Prism version 9.0.1. Primer sequences are listed in **Supplementary Table 1**  Click here for additional data file

Genes (12): HOXA10 F5 EMP3 WEE1 TGFBI SMC4 DPEP1 IGFBP2 TFPI SAMD9 MMP9 SFRP2
Column: DataSheet_1.docx-1-Gene
Caption: unpaired t-tests were performed using GraphPad Prism version 9.0.1. Primer sequences are listed in **Supplementary Table 1**  Click here for additional data file

Paper: PMC10083401
